Paper: PMC7219112
Source: Rummagene, which extracts columns of genes from supplementary tables. Genes are given as human symbols even where the study used another organism, and not in the table's order.

Column: LSA-2019-00545_Supplemental_Data_1.xlsx-MAPK_DEG_1793-Gene_ID
Genes (1253): EPHA7, PRIMA1, LILRB2, BEST3, COLGALT2, TBX20, HRCT1, CALCA, FABP7, MAP6, SNAPC5, HAVCR1, SIX3, XPNPEP2, SAMD15, C19orf38, NKAIN4, INPP5D, FGF3, RASSF1, CHIT1, TLE5, DSN1, PLPPR1, ZNF529, SLC20A1, NGB, IFNE, GRIA1, PSTPIP2, MST1R, TPCN2, GALNT9, NISCH, CHGB, C1QA, PRR18, CBFA2T3, DPYSL5, RPS15, ADCY8, RADIL, ZNF573, ANKRD34B, RPL28, RERG, SLC25A29, MMP24, TCAIM, ZNF813, RCL1, TECRL, STAG3, APEH, CD274, CHST6, VAPB, ATG7, FAM151A, FITM1, MLKL, CALB1, TMEM213, CARD16, IL18, TMSB10, KDM4C, NFS1, TDRD9, CD244, ABHD14B, C18orf21, KCNH2, XPC, GAL, CEBPE, NEFH, SIGLEC16, FAM43B, CD69, MYL3, LSM3, EOMES, MS4A15, SLC25A37, HLA-DMA, DRD1, OGN, WT1, HEMK1, KIRREL2, MYT1L, FXYD5, STMN2, EYA4, RIPPLY3, RPL12, LIN52, TRIM45, SBSPON, IFNL4, KRT77, PDIA2, PNMT, GALNTL6, RPS23, MAGEC1, GLDC, FAM181A, TRIM22, CCDC177, NUPR2, INSL6, SLC26A4, CHCHD4, METTL24, TMEM67, SHFL, UGT3A2, KRT38, ARRDC1, FBXO6, MPP2, PCDHGA11, SEZ6L, PYGM, MDGA2, PEG3, LRRC4B, EXO5, BTNL9, NAA80, CXCL11, CDCP1, CST7, SLC8A3, RYR1, TRIM9, COL19A1, PLGRKT, MB, GRK7, IRF1, NUB1, ZFP14, RPL18A, GLYCTK, ACKR4, ATOH7, SHISA7, IGFL3, MON1A, ABHD14A, SPINK1, CMC1, BATF2, SOX14, PLIN1, LIM2, APMAP, STXBP6, CNPY1, ART5, GMFG, POU5F1, FAT3, GORASP1, ACOT7, TUBD1, CENPV, CFAP300, MSMB, AZI2, TMEM185B, ABCA3, UPB1, EEF1B2, NDUFAF3, TFF2, DHX30, SEZ6, LMAN2L, KLRD1, KRT40, MGAT3, PTPN23, BCHE, BEX1, PIGU, ZNF830, PDHB, RGMB, ZFP57, INSYN2A, MAP4, MUC13, ANKRD2, PGAP4, PXMP4, GAST, C19orf84, POLR3G, FOLR3, MYLK2, SOX5, CNIH2, L1TD1, IFT70A, GPBAR1, PRR32, GRPEL2, THUMPD3, PVALB, RIC8A, CCDC71, PPDPFL, FMN2, IL33, RPL32, WDR53, RAC2, TRIM54, PTPRN, NEDD8-MDP1, LANCL2, PIBF1, SIGLEC10, FGFBP2, TNNC1, ROPN1B, GLYATL2, NNT, TMEM255A, CCDC166, SPCS1, SACM1L, LTK, ZNF850, C19orf67, SPMIP6, KLRC1, ACTR8, UNC45B, EMP3, KIR2DL3, GNAI2, IQSEC3, UCN3, RPUSD3, SLC6A1, CT45A1, KIF26A, CKB, DMBX1, POC1A, SLCO4C1, NR5A1, DGCR6, NBPF3, LCLAT1, UBA7, TMEM200C, NOS2, NAP1L3, PSMD6, PSME1, UNC79, GFY, TLCD3B, BRINP1, SLC4A7, SNTN, DALRD3, ARF4, NTRK3, SPAG16, SYT3, TAF9, MMP20, NCAM2, SLC25A38, NPFFR2, CAPN6, DLG1, S100A6, LRRFIP2, UBA3, MYOG, C3orf62, ZNF571, MGME1, DLX5, ETV7, PLEKHG5, CYB561D2, GVQW3, HAVCR2, PAX7, GLP2R, GSTK1, PPA1, CFAP276, RIC1, KRTAP13-2, SFRP5, GCGR, ALS2CL, WNT16, ACTN3, SOX8, PDCD6IP, SLIT1, NECAB2, SLC6A2, RNF123, CTDSPL, MPPED1, CXCR6, TUSC2, IRAK2, ARHGDIG, WIF1, ZNF160, HIGD1A, PLAAT4, CLVS1, MYO7A, KANTR, PNMA8A, S100A2, RNH1, PRMT8, MCF2, PNMA8B, SEC13, TMPRSS11B, ABCC8, OBSCN, C1QTNF4, SLC16A8, KRT81, SIGLEC12, LRRC17, LARS2, RBM5, SENP2, POFUT1, TMEM114, CDH15, EEF1A2, SEMG1, TNNI1, DLGAP1, CASC3, ULBP1, ZNF223, SYCE1, NMRK2, CYP26A1, HYAL2, KCNB2, PASD1, CRTAM, IRX6, SLC25A22, GATD1, DMRT1, P3H2, RPRD1B, ARPP21, KRT31, TSGA10IP, C8G, CTAG2, ISG20, TLCD4, TPPP, PDE9A, TAMM41, CYP3A5, THOC7, GABRP, PRH2, PDE4C, MAGEA8, ZCWPW1, ODAM, OTOP1, FBXO15, PAK5, SYNDIG1L, SERTM1, FRAS1, ZC3H12B, HSPB3, PTX4, GJC2, UBE2E1, C1QL4, NEUROD2, KRT33A, CYP11A1, GRP, ELFN1, JAKMIP2, ENPP6, SLCO5A1, LOC124900286, LRTM2, FCGR1A, HCST, TTC36, GNLY, PAGE2B, TNFRSF19, C4BPB, FASLG, IFNG, IL18RAP, PCBP4, COMTD1, AIRE, CD8A, UNC5C, CNTD1, SAA1, UROC1, ALKAL2, ARPC4, ESRRG, ARL13B, TBX5, KLHL35, NPTX1, CNNM1, CREG2, CHRM4, G0S2, CPEB1, SLC29A4, THRA, SLC17A7, DLK1, GBP5, ASB11, FAM78B, PLCD1, MPZ, EPHA6, NDN, CYB5R2, RPS9, PDLIM3, KLRC2, VXN, TMEM163, DCUN1D5, PCSK1N, ALKAL1, GABRA2, HLA-DQA1, SOWAHA, CORO1A, TMIGD3, RPP14, PELI2, DIRAS2, SAAL1, RASSF3, WSCD1, CXCL3, KRT71, ATP4A, CD7, ABCA13, FTHL17, TRANK1, KCTD14, PCSK2, BEST2, CRTAC1, ADD2, RACK1, DUSP6, PRF1, CDH26, ASTN1, SAMD5, GPHA2, KRTAP3-1, MEIS2, IL17RE, EOGT, ACY1, SEC22C, FGF14, CD72, AQP10, OCSTAMP, PRAP1, MYO16, HRC, COL2A1, LTA4H, ZDHHC11, ETV3L, TRIM55, POMT1, TTC23L, ABHD14A-ACY1, PCDHA10, SALL3, FCGR3A, QRICH1, SEMA6D, CHAT, TEKT2, CARD19, COL4A4, GLT1D1, MUC2, KIR3DL1, ABI3, MYL4, DNAI3, SLA2, PRKAA2, NPC1L1, TUBB4B, ACAA1, BPIFA1, TBKBP1, CDH22, NNAT, EIF3M, ZYX, CEP126, TMEM123, FOLR1, GPC3, RHOXF1, MAGEA1, PRH1, ZNF559-ZNF177, SERPINA1, MYT1, CD200, RAPSN, KRABD1, SHISAL2A, SYNGR1, RIMKLA, CLCNKB, CERS1, CFAP65, IL18BP, SENP5, PCDHGA8, CD3D, MUC4, MAFA, FOXP1, PAX1, FOXO6, CLDN6, PIWIL2, C1QC, ALDOC, CTSL, PHLDA2, LILRB5, MYH11, HLA-DRB5, RPS24, TBCCD1, STT3B, CYP2F1, ALPP, FN3K, CHRNB2, RPS14, C14orf39, BIRC3, GDF15, UQCRC1, MBD1, APCDD1L, PSMB10, BTBD16, C12orf75, CP, ANKRD7, TLE6, SPIB, SLITRK4, RHOA, SAA2, TMEM39A, BMP5, RAC3, CLDN16, PRG4, CALHM6, GUCY2C, GABRA5, ADAM11, DLX6, ADGRB3, CTCFL, ZNF74, CIART, IMPDH2, RASL10B, SCN5A, TGM7, SOSTDC1, GARIN5A, SPTBN4, FBXL20, CST1, DIRAS3, TUBA4B, SUCLG2, EIF3F, TRIM43, RPS2, HS3ST5, SNRNP35, CFAP46, NANP, CCDC66, FRMD5, CCL4, PDCL2, C1QL1, FZD1, BRDT, SHLD1, CPNE4, NCAM1, GOLGA6L7, SPAG8, GDF6, UHRF2, DBX2, EPS8L2, ISL1, CARNS1, ZNF525, KLF16, EEPD1, FOXI2, LPO, ZNF530, APOBEC3G, USP15, DPP10, CASP1, DCAF4L2, CHRNA4, PCDHA11, NRG4, HLA-DPA1, RPS27L, ECRG4, XXYLT1, GHRHR, NKIRAS1, JAK2, SLC5A8, CHRNA1, ELP6, PARM1, UBA1, CLEC2B, RNF212B, CDK5R2, SRSF12, CXCL10, OPTN, AK7, UGT1A10, RPS25, RPL3L, DUSP4, CAVIN3, RPL29, PUM3, DMBT1, MYEF2, BCAS1, DLL3, SHD, TEX264, PHLDA1, ADGRA1, RNF227, PTPRT, SMC1B, SP110, SMIM3, GZMB, EYA1, IL2RA, TUBA3E, CMTM6, ADGRB2, PDE12, CRB2, LPL, KRT36, WNT11, CISH, RPLP2, SLITRK3, CLPTM1L, ZNF566, RGS10, KASH5, FAM153A, GNL3, ABCD2, TBK1, PAX9, FAM47E, PLAUR, RPS13, ANXA13, NOPCHAP1, PGAP3, GALNS, NKG7, KLHL18, GFUS, PRAC2, CLGN, NCBP2, SCN1B, TCERG1L, TNNC2, NEUROG2, KLHL30, C1QB, ENO3, FKBP6, AMBP, CYP2W1, RTN4RL2, KIF9, ANKRD1, KRT13, SHISA5, HAND1, NHP2, TYRP1, ACTA1, NUP155, AXDND1, DPH3, PIANP, PHACTR3, CFAP91, SHISA9, QARS1, THAP7, GRM1, ANKUB1, SLC27A6, FRRS1L, CDC20B, SLC38A4, GPAT2, HDC, LAPTM4B, FAM20A, HPCAL4, ZIC3, RRP9, NOP16, ZFP42, PSME2, HAS1, MYD88, ZBED8L, NRXN1, FSCN3, CNTN4, CABLES2, SIM2, SHCBP1L, ATP6V0A4, DDN, CNDP2, RPS6, CCDC174, ZNF599, IFITM3, SLC35A4, ETHE1, RPL18, DCSTAMP, ASIC2, CDC42EP1, CNOT10, ZNF606, SQOR, STIMATE, ZBTB35, AFF2, DNAJC21, RPS4X, SMIM17, BTF3, HMGCLL1, GPER1, SLC30A10, FOXH1, DCT, STRIT1, PGPEP1L, SLC36A2, ENHO, CDK7, ST6GAL2, CXXC1, ZMYND10, SLC10A4, ALB, GABRG3, FOXI3, H2AC12, ACHE, KRT79, CADM3, C1orf105, KRT4, SCARA5, GRIK3, DPPA2, HLA-DRB1, ZNF808, SAGE1, CLDN9, CLDN20, MYLK3, ISM2, NR0B1, NKX2-4, TYR, CASQ1, AK8, CRYGS, CDC50B, FOXA3, HNRNPA1, C1QTNF3, BCL2L15, EID3, CHRNG, CIMIP1, LORICRIN, CTSW, LGI2, CTSC, B4GALT4, ANKRD23, ACY3, MATN4, RPL14, GCK, PFN1, ZNF595, IL12RB1, DMRT3, CHST9, ZPBP2, LRTM1, GZMH, CTSH, LAG3, RNF17, IL27, WARS1, MROH2A, IFRD2, ZNF70, RSPH1, SGCA, ASCL4, TMEM115, IYD, MYH3, HPCA, IQCC, RHOG, DDX4, ABCF3, CCNG1, DHX40, GPAM, SAMSN1, SLC25A21, PCDHA6, PI16, KLRC3, FAM9C, CASQ2, ISLR2, ATRNL1, MAGI2, NR3C2, TMEM150B, FABP4, PNMA2, LRRC75A, PKDREJ, JAKMIP1, FGF9, MUC5B, VSTM2L, WDR82, SLC22A16, NHLRC1, NKD2, SOHLH2, FAM53A, ADGRE5, ABRA, CCDC184, CD14, ERCC1, ZNF287, CDON, TDRD10, FBXL2, FAM131A, MAEL, TLL2, NME6, FDCSP, CCDC154, TAF7L, SLC26A6, ADGRE2, BRK1, CSF3, WSCD2, PCDHGB4, MYNN, FAM133A, ACVR2A, RTBDN, GALNT17, BPIFB1, KBTBD12, SCT, CLEC9A, CFTR, NMU, ZNF567, POMC, TSPAN4, GREM2, HYAL1, TPT1, PRR4, KCNC1, FCER1G, ZNF713, TRIM36, C3orf38, TRIML2, KCNE3, VSTM5, RPL13A, OXNAD1, STXBP5L, RPS11, NOG, GABRB2, OTX1, ART3, PHF24, ARIH2, SLC13A5, IFNGR2, HHIPL1, RBM15B, EFNA2, ASRGL1, TRPM5, RPL23A, COX7B2, DRC1, NMUR2, TYROBP, PCDH8, MYL11, NXPE3, TADA3, GPR146, TMEM45A, RPL15, BAG1, SPOP, RPSA, RAB6B, AIF1, AVPR1A, UNC5CL, PPP1R2, SDHAF3, FGF19, APOA1, FAM216B, XKR4, MUC19, ONECUT3, DRD5, CCL26, SLC1A6, MAT1A, DLEC1, ANGPTL7, NSA2, TBX21, MESP1, PDCD1, PSEN1, SNX31, SLC25A48, SLC38A11, ZNF676, HCAR1, SLC9A4, MT2A, SYCP2, ILDR2, CASP5, OAZ3, SHC4, HMX2, PIGZ, SIX4, SPTB, KRT20, DDIT4L, SS18L2, KIR2DL4, BMP3, GOLPH3, ART1, PNMA5, SIRPG, TMEM59L, KCNS1, CNTNAP4, DNM1, KLF14, EDN2, TMEM38A, MT4, SESN1, PPP4R2, SV2A, CDKN1C, MYOZ3, GPR83, ZNF683, XCL2, SCGB2A2, PHYHIP, MYMK, JAGN1, SIM1, TRIM21, ST8SIA2, ZNF528, EDAR, GPRC5D, TNNT3, VWC2, CD81, DDC, FTCD, PRUNE2, JPH3, RPL22L1, ALOX15, ZFAT, LRRC4C, TNIK, DVL3, ZNF197, GZMA, IP6K1, UGT1A8, GPX1, TMEM260, ITGA7, SRM, SMTNL2, TDRD15, APOBEC3H, CKM, MYBPHL, DDX25, LOXL4, LGALS4, KCNN4, RAD1, VIT, RAB5A, ESRRB, ZDHHC11B, MRPS25, THNSL2, RGS8, OGG1, WNT4, SVOPL, LAP3, GALR2, GBX1, PITX3, DNAJB11, TRARG1, LMBR1L, NXPE2, RAB40AL, SCGB3A1, APEX2, TRPM3, P2RX2, STOML3, VCAM1, SFTPA2, CAVIN4, RPL27A, PNMA6E, UGT1A7, VIL1, CYP27B1, RPL3, LGSN, ZNF320, ZNF420, DIPK1C, TSPEAR, DUSP26, DCX, CNN2, FYTTD1, FOXE3, PCOLCE2, KCNJ16, GFAP, DLK2, PHC2, CLDND1, CEACAM21, OLFML2A, ZNF181, SERPINA11, KIF1A, SKIL, VWA5B2, TDRD12, TFPI2, SECTM1, MKRN2, LGR6, MUC21, FAHD2B, SAA2-SAA4, SMIM32, DYNC1LI1, NDUFAF2, RIGI, IFITM1, F7, CPLX2, ANKHD1-EIF4EBP3, INSM1, HLA-DQB1, GLIPR1, TMEM52B, DNMT3A, CES1, BAIAP3, TMEM212, BATF, EPYC, POLR2L, FMO2, TMEM41A, MTMR14, ALPG, SLC6A3, AGR3, GRK1, GPR88, TWF2, CXCL9, SLFNL1, CD8B, ATP2A1, KLRC4, COL9A2, ALOX15B, ZBTB8B, IP6K2, USH1C, PRKD2, CLEC4E, BAX, TRIM17, DPP6, ABHD1, DNAH10, GPR171, C1orf162, MYADML2, LCN1, CYP26C1, LSG1, TBX4, SLC33A1, CACNB1, RPL36, KRTAP19-1, KCNH5, DCDC2, HIF3A, IER5L, LGALS2, GABBR2, DPF3, MS4A8, PRKCD, PARP3, CHST10, C22orf15, ACOT4, CRISPLD1, MSLN, GRIK2, GPC5, KCNQ2, SLC38A6, MGARP, NOTUM, UCHL1

Column: LSA-2019-00545_Supplemental_Data_1.xlsx-MAPK_DEG_1793-Gene_symbol
Genes (1248): TPCN2, PRKD2, C4BPB, FDCSP, CCDC177, NFS1, GAL, SCGB3A1, GRK1, TRIM36, RPL29, KRT40, NUB1, C12orf75, DRC1, VIL1, PHF24, NGB, ANXA13, ELFN1, ARL13B, MYO7A, CD69, MUC2, SLC6A2, FOLR1, HAVCR1, ACVR2A, RPUSD3, SCGB2A2, ALKAL1, PITX3, RIC8A, CISH, RPS9, KDM4C, TDRD15, UROC1, PHLDA1, ITGA7, SPOP, SAA1, WDR82, PAX1, CD81, NEDD8-MDP1, PIGZ, PRAC2, LGSN, MCF2, GPBAR1, SIGLEC12, STXBP6, BPIFB1, MPPED1, SQOR, MYADML2, USP15, MYMK, SEZ6, CT45A1, KRT20, CYB5R2, ATG7, LSM3, RPS6, KRT36, FCER1G, ISG20, GOLPH3, TRIM55, CARD16, SCN1B, PRR32, HLA-DRB5, PRMT8, CDC50B, PNMT, ASB11, SLC6A3, CASP1, FGF14, KLRC2, ADGRB3, FAM216B, ZNF566, PXMP4, DYNC1LI1, SS18L2, NTRK3, ESRRG, ASCL4, RIPPLY3, ATP2A1, RGMB, DMBX1, CLVS1, KRTAP19-1, PCDHGA11, MSLN, ZNF850, TECRL, RPS25, FAM131A, RPL23A, TAF9, APEH, CLCNKB, MYLK3, C19orf67, AGR3, KCNC1, ABCD2, RIC1, AXDND1, EDN2, COX7B2, SV2A, SKIL, CXCL3, GRIK2, CNNM1, IL2RA, RIGI, CYP11A1, MYT1L, SLC26A4, CTSW, APOA1, C3orf38, EOGT, GDF15, CNPY1, ATP6V0A4, MYO16, RPSA, TBCCD1, GLIPR1, PRUNE2, C1orf105, DCT, TUBD1, INPP5D, SLC25A21, WNT11, SAMD15, TFF2, NEUROD2, ANGPTL7, GPAT2, CLEC4E, KLRC3, ACOT4, GALR2, TMEM59L, LOXL4, ALPG, GRPEL2, TTC36, KIR3DL1, MYEF2, CRISPLD1, PVALB, PKDREJ, TEX264, ISL1, C19orf84, SLC25A22, PLIN1, GREM2, MPZ, GALNT17, HNRNPA1, C1QB, CADM3, PHACTR3, MRPS25, MUC21, NCAM1, TBX21, THRA, KLHL30, PLGRKT, NKIRAS1, PCSK1N, FCGR1A, GPR83, PLAAT4, CNTN4, RPS23, BMP5, KRT31, MGME1, AIF1, SYCP2, RPL15, ALOX15B, CLDN6, RPS11, LILRB5, ALB, CHIT1, TBKBP1, CXCL11, DNMT3A, KRT79, NKD2, IQCC, NKX2-4, ACY1, F7, ADGRE2, PPP1R2, NXPE2, RASSF1, TSPEAR, HAVCR2, RRP9, TMEM114, MT4, NPFFR2, ZNF160, DMRT3, CLDN16, SLC1A6, NSA2, CHST9, FAM47E, ADGRA1, MYNN, SENP5, LCLAT1, CEP126, GRK7, SNRNP35, DLL3, DMBT1, HMX2, PRH1, TRIM9, UPB1, VSTM5, POLR3G, VAPB, DVL3, ADAM11, GPR146, GLP2R, EID3, PAX9, KRTAP13-2, KLRC1, HDC, KIF26A, TMPRSS11B, ZNF529, APOBEC3H, SESN1, BEST2, SHD, RPL14, ANKRD1, PLPPR1, LRRFIP2, MT2A, MAT1A, ZNF74, FOXH1, EYA4, GJC2, ULBP1, DDC, TMEM41A, MUC13, ADGRE5, XXYLT1, PRR4, MB, MYBPHL, KRT33A, SLC25A48, DDIT4L, ZMYND10, GABRG3, FAM153A, RAC3, DCSTAMP, TMEM200C, OTOP1, RTBDN, TDRD10, AFF2, SLC6A1, LPL, DIPK1C, ZDHHC11B, GNLY, STAG3, GABRA5, SIM2, GNL3, LMBR1L, PCDHA10, CHRNA1, FTCD, CD8A, SIX3, SIX4, RBM15B, PIGU, NCBP2, CYP3A5, GLYCTK, SFRP5, GFY, CRYGS, JPH3, SP110, DRD5, CD8B, MMP20, GRIK3, CORO1A, TNNC2, ZNF830, SRSF12, TMEM123, ALOX15, SERTM1, POU5F1, LRRC75A, ZNF420, GLDC, GZMA, RNH1, SENP2, ROPN1B, DDX4, NEFH, FOLR3, HLA-DQB1, ZNF287, ST8SIA2, TMEM247, MESP1, GPR88, PDE4C, WSCD2, MDGA2, H2AC12, SAA2-SAA4, ALPP, FSCN3, EYA1, PSME1, NR0B1, UNC45B, ABHD14A-ACY1, ZNF559-ZNF177, OBSCN, GFUS, CPNE4, ONECUT3, DLX6, IL27, CDCP1, EPYC, APEX2, SMIM17, ANKRD34B, LARS2, CASP5, C19orf38, KCNN4, PDHB, CFAP276, HMGCLL1, CYP26A1, KLHL35, THNSL2, SHISA9, BATF2, IFNGR2, PRIMA1, PEG3, PGPEP1L, VSTM2L, APOBEC3G, PCDHA11, SIM1, ECRG4, GPX1, KLF14, NNT, STIMATE, C1QTNF3, ATOH7, KANTR, DMRT1, NRG4, ODAM, TRPM5, SLCO4C1, TCAIM, CLGN, SLC26A6, JAKMIP1, BMP3, ZNF571, HYAL2, GMFG, IP6K1, LMAN2L, MKRN2, PIANP, BTBD16, GBP5, KASH5, ABRA, CYP27B1, CLDN9, TRIM21, CPEB1, CLDN20, CDK5R2, MON1A, PLEKHG5, AMBP, EXO5, TMEM45A, ZFP57, NDN, TMEM52B, CD200, BAG1, PRAP1, ZNF599, RHOG, HEMK1, WIF1, CNOT10, FBXL2, SERPINA11, PDCD1, RPS15, IL18RAP, MTMR14, SIGLEC10, CHRNG, FOXA3, PHLDA2, PDCL2, GRIA1, CENPV, KCNB2, METTL24, ISM2, GNAI2, TMEM212, CLEC2B, P2RX2, RASL10B, FMO2, HCST, EEPD1, PSEN1, TBX5, CDH15, CHRNB2, DHX40, CTSL, DPYSL5, ACAA1, CFAP65, RPS4X, TMEM260, MS4A8, FABP7, SLCO5A1, XKR4, PLAUR, TRIM43, MEIS2, P3H2, TMEM150B, BTF3, SIRPG, NHP2, SPCS1, SLC29A4, SMIM3, RGS10, TNNT3, GALNT9, ZFP14, PUM3, SYNDIG1L, ASRGL1, IFRD2, SPIB, MAP6, SOSTDC1, SLITRK3, CTCFL, SHISA7, CTSC, MYOG, ZNF573, TFPI2, FAM9C, GAST, CHRM4, SHLD1, CP, ART1, TDRD9, PAK5, RHOA, INSM1, PTPRN, GPER1, MS4A15, RPS27L, DALRD3, UGT3A2, EPS8L2, CIART, ETV3L, SRM, APCDD1L, HAND1, BAX, GORASP1, INSYN2A, HRC, GPAM, MUC19, PGAP4, NAP1L3, NOPCHAP1, GABBR2, NBPF3, TEKT2, CDH26, PDCD6IP, SLC33A1, SLC25A29, UBE2E1, FAM133A, FBXL20, ZNF676, ATRNL1, ZYX, HPCAL4, RPL18A, GALNTL6, DSN1, MBD1, PLCD1, CXCL10, CHCHD4, FGFBP2, PAX7, ARPC4, SLC10A4, UBA3, ART5, RTN4RL2, HIF3A, HRCT1, EOMES, IMPDH2, SIGLEC16, CHGB, RNF17, ABHD1, C18orf21, CAPN6, PNMA5, NPTX1, TDRD12, MYL11, PASD1, CXCR6, GUCY2C, SECTM1, IRX6, NPC1L1, TRIM45, SEMG1, CES1, KCNE3, CLPTM1L, GLT1D1, ARF4, GOLGA6L7, EFNA2, DPP10, SCT, SNAPC5, FAHD2B, DNAI3, PTPN23, LIM2, VWC2, RPL32, CCDC166, SLC20A1, KCNH2, ZNF223, RPP14, ARRDC1, PCDHA6, BRK1, ACKR4, ZPBP2, S100A6, UNC79, ETV7, EPHA6, SMTNL2, BPIFA1, CD274, ETHE1, PYGM, CHRNA4, IP6K2, CEBPE, PNMA8B, CMC1, GPRC5D, OXNAD1, GABRB2, ACTN3, SHFL, ZNF181, ADD2, NANP, NMU, DUSP26, PCDH8, SLC36A2, L1TD1, SEC22C, LTA4H, SLC35A4, CCNG1, PSMD6, SMC1B, TUBA3E, SLC38A11, RPS2, MYLK2, FABP4, TMEM213, PRH2, SDHAF3, IFITM1, ZNF606, TMEM185B, LRRC4B, SEMA6D, MMP24, FMN2, KRTAP3-1, LGALS2, MAFA, SGCA, ZNF530, TRIM22, ERCC1, RAPSN, EDAR, TRIM17, PDE12, PNMA2, SAMSN1, STMN2, ZFP42, BAIAP3, PSTPIP2, XCL2, PHYHIP, IYD, ANKHD1-EIF4EBP3, GATD1, KIR2DL4, TRIML2, GRM1, MGAT3, DNAJB11, DDN, GARIN5A, POLR2L, BEST3, ASTN1, NR5A1, LIN52, ZBTB35, PTPRT, OAZ3, UBA7, COL9A2, ACHE, POFUT1, MSMB, SPAG16, LANCL2, TBX20, AQP10, CD72, ESRRB, TAMM41, FAM43B, C1QC, CCL26, ALDOC, LSG1, CNTD1, GHRHR, WNT16, GZMB, IQSEC3, OLFML2A, GALNS, ART3, SHISA5, TPT1, ZNF595, NOS2, SLITRK4, PNMA6E, OTX1, UGT1A8, NMRK2, ABCA13, DNAH10, AK8, TADA3, KRT13, MAGEA8, TNNC1, HLA-DRB1, SOWAHA, CACNB1, CRTAM, TAF7L, PNMA8A, PCDHGB4, SNX31, CDON, LAPTM4B, GLYATL2, LGI2, CNDP2, SYCE1, CARNS1, BRDT, ENHO, FASLG, STOML3, CAVIN3, OGG1, XPC, CASQ1, EEF1B2, CXXC1, ABCA3, CNTNAP4, TYR, RPLP2, CDC20B, ADCY8, CLDND1, S100A2, C3orf62, ZBTB8B, DHX30, ZNF683, ZC3H12B, EPHA7, HS3ST5, TRIM54, RAB6B, FAM181A, SAA2, DPH3, TLCD3B, CDH22, COL2A1, TRARG1, CALB1, C1QA, KRT38, COMTD1, VXN, C1QL4, CYP2F1, FAM20A, NUPR2, LPO, IL18, SHISAL2A, SACM1L, RCL1, ENO3, TMEM163, FAT3, RPRD1B, SLC30A10, HHIPL1, IFNG, CCDC184, ACOT7, EEF1A2, SPMIP6, RPL27A, PRG4, CMTM6, CNIH2, GPC3, BTNL9, PTX4, PRKAA2, SAAL1, KCNS1, PARM1, SLC9A4, SVOPL, TRANK1, SBSPON, PIBF1, POC1A, PPP4R2, FRRS1L, PDLIM3, CNN2, RNF123, TRPM3, TMSB10, CKM, FBXO6, GSTK1, ABCF3, CHST10, CKB, TNNI1, EMP3, CCDC71, PPDPFL, DPF3, GZMH, PCDHGA8, LRTM2, MYH3, TLE6, SOX5, USH1C, CAVIN4, KIF9, RAD1, BCHE, FAM151A, TBX4, JAKMIP2, DCAF4L2, CTSH, CD7, KRT4, RPL28, SCN5A, IFT70A, RSPH1, LAG3, SPINK1, CYP2W1, RACK1, KRT81, CIMIP1, KRT77, RAB5A, BATF, FXYD5, RPL12, FITM1, ACTA1, RYR1, KCTD14, IER5L, GRP, TLE5, RPL3, NEUROG2, UNC5CL, ZNF525, SAMD5, SAGE1, HLA-DQA1, ANKRD7, TYROBP, SEZ6L, ZNF70, DLK2, PI16, SLC25A38, RIMKLA, FGF19, UGT1A10, TMEM38A, TCERG1L, NISCH, OCSTAMP, LILRB2, MUC5B, OGN, RPL3L, ZFAT, GBX1, CD14, MAP4, SUCLG2, FGF9, NOTUM, TBK1, PAGE2B, FOXE3, CDK7, CTDSPL, PIWIL2, C1QTNF4, GDF6, FOXI3, BRINP1, FOXO6, LGALS4, FOXP1, ZBED8L, UQCRC1, GCGR, FAM78B, TNFRSF19, SERPINA1, CARD19, FN3K, KLF16, MYD88, CXCL9, TPPP, MAGEC1, FBXO15, MYL3, BCAS1, UCHL1, SOX14, ALS2CL, NKG7, ABI3, FCGR3A, UCN3, EIF3M, KCNH5, IFNL4, ZDHHC11, TUSC2, SLA2, FRAS1, CTAG2, DLK1, ADGRB2, ALKAL2, DUSP6, ILDR2, HSPB3, RPL22L1, SLC16A8, RAB40AL, SLC25A37, CRTAC1, RPL36, C1QL1, PSME2, C14orf39, ENPP6, CCDC154, MAGI2, MUC4, TGM7, ZNF567, PRF1, IL18BP, PARP3, G0S2, TMEM67, SLC4A7, NHLRC1, SPTB, BCL2L15, NCAM2, CALCA, GABRA2, IFNE, UGT1A7, UHRF2, RASSF3, NRXN1, ARPP21, MLKL, NXPE3, SLC17A7, MAGEA1, XPNPEP2, SLIT1, TSPAN4, CDC42EP1, CASC3, KLHL18, TMEM39A, MAEL, WNT4, ATP4A, VWA5B2, DGCR6, LRRC4C, BEX1, ZNF808, PSMB10, ZNF528, KIF1A, SOHLH2, SHCBP1L, CFAP91, COL4A4, CFAP300, LAP3, CASQ2, CFAP46, NR3C2, CALHM6, CHAT, RGS8, SNTN, CBFA2T3, CLEC9A, C1orf162, HCAR1, NOP16, TUBA4B, CCDC66, PANO1, CST1, DDX25, PCBP4, CD244, CCL4, WDR53, FZD1, POMT1, GABRP, C22orf15, TSGA10IP, TMIGD3, ANKRD2, JAK2, TMEM255A, AK7, JAGN1, ZNF320, CHST6, CSF3, NDUFAF3, DIRAS3, THUMPD3, KRABD1, SLC13A5, CEACAM21, NME6, ZNF813, KCNJ16, QRICH1, NKAIN4, UBA1, LGR6, DUSP4, KCNQ2, KRT71, RADIL, MATN4, MYL4, FYTTD1, THOC7, DLG1, MYT1, TYRP1, HAS1, FKBP6, MPP2, IL12RB1, LTK, DLX5, PCSK2, WSCD1, TLL2, PELI2, RPS13, C8G, FAM53A, ANKRD23, NNAT, COLGALT2, GCK, AVPR1A, DNM1, UNC5C, SFTPA2, CST7, TMEM115, RPS14, POMC, NDUFAF2, COL19A1, DLGAP1, KLRD1, WT1, GPHA2, ABCC8, SPTBN4, IRF1, SYT3, RERG, GPR171, APMAP, PDE9A, DCUN1D5, ACY3, LRRC17, MYH11, MYOZ3, AIRE, CYB561D2, NUP155, GFAP, KBTBD12, NECAB2, CPLX2, TUBB4B, CREG2, STT3B, DLEC1, GPC5, RPL13A, RBM5, ISLR2, RHOXF1, PRR18, HLA-DMA, CRB2, DCDC2, CFTR, MGARP, TTC23L, MROH2A, DCX, ABHD14A, KLRC4, SYNGR1, CD3D, SOX8, SLFNL1, FRMD5, LCN1, CERS1, OPTN, SEC13, ARIH2, DRD1, IFITM3, INSL6, KIRREL2, PHC2, SLC38A4, ZNF713, TLCD4, BIRC3, ANKUB1, HYAL1, IGFL3, CCDC174, SLC27A6, THAP7, PCOLCE2, CABLES2, ARHGDIG, VIT, TWF2, IL33, TNIK, HLA-DPA1, PPA1, NOG, FGF3, DNAJC21, ABHD14B, DBX2, SPAG8, NMUR2, FTHL17, RAC2, LRTM1, DIRAS2, ZNF197, ZCWPW1, SLC22A16, STXBP5L, ASIC2, RNF212B, ACTR8, PFN1, PRKCD, MST1R, SLC8A3, VCAM1, SHC4, KIR2DL3, ZIC3, RPS24, CDKN1C, RPL18, WARS1, ELP6, PDIA2, B4GALT4, EIF3F, SLC38A6, DPP6, SLC5A8, HIGD1A, STRIT1, FOXI2, SCARA5, HPCA, PGAP3, AZI2, IL17RE, CYP26C1, IRAK2, DPPA2, ST6GAL2, SALL3

Column: LSA-2019-00545_TableS4.xlsx-Supplementary_Table_S4-Unnamed_1
Genes (19): BCL2A1, RET, EIF4EBP1, ARAF, ERBB3, MYH11, FN1, CDKN2A, ESR1, RPTOR, BAK1, EGFR, E2F1, AXL, CCND1, CDH1, BRAF, CDKN1B, SYP

Column: LSA-2019-00545_TableS5.xlsx-Supplementary_Table_S5-Unnamed_1
Genes (126): AVPR1A, HRCT1, KLRC4, C1QC, KCNN4, CSF3, C1QA, HYAL1, SECTM1, JAKMIP1, IL12RB1, ACY3, HAVCR1, C12orf75, KLRC1, PRF1, H2AC12, CD69, CEACAM21, GPR171, BATF2, IFITM3, KLRC3, HLA-DQB1, ART3, SHC4, GLT1D1, FASLG, CXCL9, DNAI3, GBP5, GLIPR1, HDC, KIR3DL1, TRIM22, CLEC4E, XCL2, TLE6, CASP5, MCF2, GZMA, CD7, CCL4, SERPINA1, IL27, TRIM36, FSCN3, CD72, SLA2, FRMD5, PLAAT4, TBX21, HLA-DRB5, SIGLEC12, FCGR1A, IFITM1, CYP27B1, IL18RAP, HLA-DRB1, AIF1, SAA2-SAA4, CD8B, IL33, PCDHGA11, RPL29, ISG20, C19orf67, SIRPG, PDCD1, MT2A, SAA2, CLEC9A, KRT81, ACKR4, CXCL3, IFNE, KLRD1, DUSP6, HLA-DQA1, LILRB5, ZNF683, KIR2DL4, GPBAR1, CD8A, EOMES, CXCL10, GNLY, CALHM6, C1QB, GZMH, LILRB2, KIR2DL3, CLEC2B, FCGR3A, KLRC2, GZMB, LAG3, IFNG, GDF15, CD3D, RPL22L1, TRIML2, PCDHGA8, HCST, INPP5D, ABCD2, KCTD14, CXCR6, APOBEC3H, PNMA5, ALOX15B, WARS1, FCER1G, CTSW, FXYD5, MYBPHL, CXCL11, INSL6, SIGLEC10, SCGB2A2, CD274, GLDC, IL18BP, SAA1, NKG7, CRTAM

Column: LSA-2019-00545.nxml--Gene
Caption: Table showing the sequenced locations and the aminoacids convered of the partially sequenced genes in our custom-designed MAPK pathway gene panelARAFBRAFHRASKRASMAPK1MAP2K1MAP2K2
Genes (7): KRAS, BRAF, MAP2K1, MAPK1, MAP2K2, HRAS, ARAF
